Gene lists read by software from the paper's tables and supplementary files (Rummagene). Names were converted to human gene symbols, whatever the organism studied; row order is not kept.

Genes (8): AURKA, BIRC5, BUB1, CCNA2, CCNB1, CDK1, MAD2L1, TOP2A
Column: fendo-14-1250033.nxml--Gene_symbol
Caption: The abbreviations, full names, aliases and functions for the hub genes are shown in **Table 5**  Functional roles of 8 hub genesCDK1CCNA2CCNB1TOP2AMAD2L1BIRC5BUB1AURKA

Paper: PMC10694291
